Source: Rummagene, which extracts columns of genes from supplementary tables. Genes are given as human symbols even where the study used another organism, and not in the table's order.

Genes (358): AASDH, AATF, ABCB6, ACAD9, ACAP2, ACE, ACTR1B, AGTPBP1, AIP, AKAP11, AKIRIN2, AMDHD2, ANKLE1, ANKRD17, ARFGAP3, ARK2N, ARMC5, ARMC9, ARRDC2, ATG3, ATL3, ATOSA, ATP6V0B, ATP6V0D1, ATP6V1H, ATXN2, ATXN3, BAX, BCL2L1, BICRA, BLOC1S1, BRD2, BRMS1L, BSG, BYSL, C19orf47, CABLES1, CBX6, CCDC9, CCT4, CCT5, CCT7, CD164, CDC7, CDK4, CEP162, CHAF1A, CHP1, CIITA, CLCN6, CLCN7, CLN3, CLN6, COMMD8, CREBRF, CSNK1D, CSNK1E, CTSA, CTU1, CUTA, DARS2, DDX19B, DDX39B, DDX3X, DDX54, DEPDC5, DHX35, DHX40, DHX9, DMAC2L, DNAJB12, DNAJC8, DOHH, DOLK, DPY30, DTNB, DUT, DVL2, DYM, DYRK1A, DYRK1B, E2F2, E2F3, EEF1G, EEF2, EIF3B, EIF3D, EIF4G1, EIF4G3, EIF4H, ELK4, ELOB, ERCC6L, EXO1, FABP5, FAM133B, FAM174C, FBXL4, FBXO5, FEM1B, FERMT3, FMC1, FOXK1, FOXK2, GAA, GALT, GET4, GIGYF1, GLO1, GLRX2, GTF2H1, GTF2H5, HACE1, HBS1L, HDAC2, HELQ, HMGN1, HNRNPA1, HNRNPC, HNRNPM, HOXB7, HSD11B1L, HSPA1B, ILF3, IMMT, INSIG1, IP6K1, IPO9, IQCH, IQGAP2, IRS1, KAT5, KCTD20, KDM3A, KDM4C, KHSRP, KLHL12, KLHL22, KPNA2, KPNA3, LACTB2, LAMP1, LCOR, LEMD3, LMNB1, LMTK3, LRRC37A3, LRRFIP2, LUC7L2, MAGEF1, MARCHF8, MATR3, MCF2L2, MCM7, MCOLN1, MED25, MEGF11, MEGF9, MEPCE, METTL2B, MEX3D, MFSD1, MGA, MGAT3, MLLT1, MLX, MORF4L1, MTDH, MTMR4, NACA, NADK2, NAGLU, NF1, NR1D2, NRSN2, NTHL1, NUMBL, NUP155, NUSAP1, OLA1, OSGEP, PANK1, PDE4A, PFKFB3, PHAX, PIP4P1, PLA2G1B, PLA2G6, PLCD1, PPP2R2A, PPP3CA, PRAM1, PRKAR2B, PRKCE, PRPF3, PRPF38B, PRPF39, PRR14, PRRC2A, PUM1, PUM2, PURG, PUSL1, RAB24, RACK1, RAD23A, RAD51D, RAD9A, RALGAPB, RBL1, RBM26, RCBTB1, RCCD1, RETREG2, REXO4, RFC1, RFC5, RMND1, RNH1, RNPS1, RPA2, RPL10A, RPL11, RPL12, RPL13, RPL15, RPL17, RPL19, RPL24, RPL26, RPL27, RPL29, RPL3, RPL31, RPL32, RPL34, RPL35, RPL35A, RPL36, RPL36A, RPL38, RPL39, RPL41, RPL5, RPL6, RPL7, RPL7A, RPL7L1, RPL8, RPL9, RPS10, RPS14, RPS15, RPS15A, RPS18, RPS24, RPS3, RPS3A, RPS6, RPS7, RPS8, RPUSD4, RRM1, RRP1B, RUBCN, RUSC1, RXRB, SAE1, SCAPER, SEH1L, SERBP1, SERF2, SET, SF3B3, SF3B6, SGO1, SGTA, SIN3A, SIRT1, SLBP, SLC25A51, SLC35B2, SLC35D4, SLC35F6, SLC36A1, SLC38A1, SMIM7, SNRPA, SNRPA1, SNRPB, SOCS5, SOX12, SP140, SPHK2, SPNS1, SPOP, SPPL3, SREBF1, ST6GALNAC6, STK25, STMN1, STMP1, SUB1, SUPT16H, SYNRG, SZRD1, TASOR, TASOR2, TBCB, TBX20, TCF19, TCOF1, TEF, TGS1, THAP5, THAP8, THAP9, TIAM1, TIMCC, TIMM13, TMEM201, TMEM53, TMEM80, TRAPPC2L, TRMO, TRPM7, TSR3, TXN, UBAC2, UBAP2L, UBE2B, UBE2I, UBE2Q1, UBN1, ULK4, USP39, VPS26A, VPS8, WAC, WASHC2A, WASHC2C, WBP1, WDR6, YPEL1, YWHAE, ZBTB40, ZCCHC7, ZFP62, ZMYM1, ZNF18, ZNF292, ZNF326, ZNF621, ZNF718, ZNF768, ZNF789, ZNF84, ZZZ3
Column: pnas.1910391116.sd01.xlsx-Sheet1-Unnamed_11

Genes (387): AASDH, AATF, ABCB6, ACAD9, ACAP2, ACE, ACTR1B, AGPAT5, AGTPBP1, AIP, AKAP11, AKIRIN2, AMDHD2, ANKLE1, ANKRD17, ANKRD60, AP5Z1, ARFGAP3, ARK2N, ARMC5, ARMC9, ARRDC2, ATG3, ATL3, ATOSA, ATP6V0B, ATP6V0D1, ATP6V0E1, ATP6V1H, ATXN2, ATXN3, BAX, BCL2L1, BICRA, BLOC1S1, BRD2, BRMS1L, BSG, BYSL, C10orf143, C19orf47, CABLES1, CBX6, CCDC9, CCT4, CCT5, CCT7, CD164, CDC7, CDK4, CEP162, CHAF1A, CHP1, CIITA, CLCN6, CLCN7, CLN3, CLN6, COMMD8, CREBRF, CSNK1D, CSNK1E, CTSA, CTU1, CUTA, DARS2, DDI2, DDX19B, DDX39B, DDX3X, DDX54, DEPDC5, DFFA, DHX35, DHX40, DHX9, DMAC2L, DNAJB12, DNAJC8, DOHH, DOLK, DPY30, DTNB, DUT, DVL2, DYM, DYRK1A, DYRK1B, E2F2, E2F3, EEF1G, EEF2, EIF3B, EIF3D, EIF4E, EIF4G1, EIF4G3, EIF4H, ELK4, ELOB, ERCC6L, EXO1, FABP5, FAF1, FAM133B, FAM174C, FBXL4, FBXO5, FEM1B, FERMT3, FOXK1, FOXK2, GAA, GALT, GET4, GIGYF1, GLO1, GLRX2, GTF2H1, GTF2H5, GTF3C4, HACE1, HBS1L, HDAC2, HELQ, HMGN1, HNRNPA1, HNRNPC, HNRNPD, HNRNPM, HOXB7, HSD11B1L, HSPA1B, IGF2R, ILF3, IMMT, INSIG1, IP6K1, IPO9, IQCH, IQGAP2, IRS1, KAT5, KCTD20, KDM3A, KDM4C, KHSRP, KLHL12, KLHL22, KPNA2, KPNA3, LACTB2, LAMP1, LCOR, LEMD3, LMNB1, LMTK3, LRRC37A3, LRRFIP2, LUC7L2, MAGEF1, MARCHF8, MATR3, MCF2L2, MCM7, MCOLN1, MED25, MEGF11, MEGF9, MEPCE, METTL2B, MEX3D, MFSD1, MGA, MGAT3, MLLT1, MLX, MORF4L1, MRPL48, MTDH, MTMR4, NACA, NADK2, NAGLU, NF1, NR1D2, NRSN2, NTHL1, NUCLEOLIN, NUMBL, NUP155, NUSAP1, OLA1, OSGEP, PANK1, PDE4A, PFKFB3, PHAX, PIP4P1, PLA2G1B, PLA2G6, PLCD1, PNP, POLE4, PPP2R2A, PPP3CA, PRAM1, PRKAR2B, PRKCE, PRPF3, PRPF38B, PRPF39, PRR14, PRRC2A, PRRC2B, PUM1, PUM2, PURG, PUSL1, RAB24, RACK1, RAD23A, RAD50, RAD51D, RAD9A, RALGAPB, RBL1, RBM26, RCBTB1, RCCD1, RETREG2, REXO4, RFC1, RFC5, RMND1, RNH1, RNPS1, RPA2, RPL10A, RPL11, RPL12, RPL13, RPL15, RPL17, RPL19, RPL23, RPL23A, RPL24, RPL26, RPL27, RPL29, RPL3, RPL31, RPL32, RPL34, RPL35, RPL35A, RPL36, RPL36A, RPL37, RPL37A, RPL38, RPL39, RPL41, RPL5, RPL6, RPL7, RPL7A, RPL7L1, RPL8, RPL9, RPS10, RPS14, RPS15, RPS15A, RPS18, RPS24, RPS3, RPS3A, RPS4X, RPS6, RPS7, RPS8, RPUSD4, RRM1, RRP1B, RUBCN, RUSC1, RXRB, SAE1, SCAPER, SEH1L, SERBP1, SERF2, SET, SF3B3, SF3B6, SGO1, SGTA, SIN3A, SIRT1, SLBP, SLC25A51, SLC35B2, SLC35D4, SLC35F6, SLC36A1, SLC38A1, SLC60A2, SMIM7, SNRNP35, SNRPA, SNRPA1, SNRPB, SNRPE, SOCS5, SOX12, SP140, SPHK2, SPNS1, SPOP, SPPL3, SREBF1, SRSF1, ST6GALNAC6, STK25, STMN1, STMP1, SUB1, SUPT16H, SYNRG, SZRD1, TASOR, TASOR2, TBCB, TBX20, TCF19, TCOF1, TEF, TGS1, THAP5, THAP8, THAP9, TIAM1, TIMCC, TIMM13, TMED1, TMEM18, TMEM201, TMEM53, TMEM80, TRAPPC2L, TRMO, TRPM7, TSR3, TXN, UBAC2, UBAP2L, UBE2B, UBE2I, UBE2Q1, UBN1, ULK4, USP14, USP39, VPS26A, VPS8, WAC, WASHC2C, WBP1, WDR6, YPEL1, YWHAE, ZBTB40, ZCCHC7, ZFP62, ZMYM1, ZNF18, ZNF292, ZNF326, ZNF487, ZNF621, ZNF718, ZNF768, ZNF789, ZNF84, ZZZ3
Column: pnas.1910391116.sd01.xlsx-Sheet1-Unnamed_12

Genes (184): ACSL1, ANKRD16, ARFGAP3, ARHGAP17, ARHGAP25, ARHGAP27, ATP6V0A1, ATP6V0B, B4GALT1, B4GALT2, B4GALT5, B9D1, CABLES1, CAMSAP2, CCT7, CD180, CD1C, CD48, CDK18, CEMIP2, CES3, CHST4, CORO2B, CRB2, CSNK1E, CSNK1G3, CUX2, DBN1, DCBLD2, DDX11, DENND2D, DEPDC1, DGKI, DHRS4L2, DNMT3B, DOCK9, ECE1, EEF1G, EIF2AK4, EIF2B3, EIF3D, EIF4G3, ENAH, FASTKD2, FGD2, FGD6, FHIP2A, GARNL3, GASK1B, GFI1, GNAZ, GNB4, GNPDA1, GPRIN3, GPT2, GRAMD4, HELQ, HS6ST1, ICAM3, ID1, ID2, INHBE, IRF1, IRF2, ISG20, ITPKB, IVD, JMY, KCNC4, KMO, LMO2, LRRC32, MANBA, MAP10, MAP3K8, MAST1, MBNL1, MFSD12, MLLT3, MRPS6, MTCL2, NAPEPLD, NDUFB10, NEK6, NXPH4, OAS2, OAT, OTX1, P2RY10, PCDHGA1, PCK2, PDLIM3, PITPNM2, PLCXD3, PLEK, PLEKHG1, PPARA, PRPSAP2, PRRC2B, PSEN2, PTK2, RFC5, RGS16, RGS3, RHPN1, RIPOR1, RNF19B, RNPS1, RPL11, RPL13, RPL26, RPL27, RPL29, RPL3, RPL31, RPL34, RPL35, RPL35A, RPL6, RPL7A, RPL7L1, RPL9, RPS10, RPS14, RPS15A, RPS18, RPS24, RPS3, RPS7, RRAGB, SACK1E, SACK1H, SCIMP, SESN2, SH2D1A, SHMT2, SIGLEC10, SIX1, SLC11A2, SLC25A13, SLC43A1, SLC68A1, SLC6A9, SMAD3, SMAD6, SMAD7, SOX5, SP110, SP140, SPON2, SPTBN2, ST8SIA4, STEAP1B, STOM, STS, STXBP1, SYNJ2BP-COX16, TBC1D24, TBKBP1, TCTN1, TEC, TENT5C, TFDP2, TIAM1, TLCD3A, TLR1, TMSB4X, TREML2, TRIB3, TRPV2, TSEN15, TTN, TXK, TXLNB, TXN, WWC1, ZC3HC1, ZFPM1, ZNF142, ZNF165, ZNF22, ZNF608, ZNF629, ZNF714
Column: pnas.1910391116.sd03.xlsx-Sheet1-Unnamed_1

Genes (76): CANX, CCT4, CCT7, CORO1A, CSNK1D, DEFA6, E2F3, EIF3D, EIF4G1, EIF4G3, EVI5, HMGN1, LAMC1, MCRIP1, NACA, NSG1, PPP2R2A, PRRC2A, PRRC2B, REV1, RGS3, RNF220, RNPS1, RPL10A, RPL11, RPL12, RPL13, RPL15, RPL17, RPL18, RPL23, RPL24, RPL27, RPL29, RPL31, RPL32, RPL34, RPL35, RPL35A, RPL36, RPL36A, RPL37, RPL37A, RPL38, RPL39, RPL41, RPL5, RPL6, RPL7, RPL7A, RPL7L1, RPL8, RPL9, RPS10, RPS14, RPS15, RPS15A, RPS18, RPS2, RPS24, RPS3, RPS3A, RPS4X, RPS7, RPS8, RTF1, SEPTIN9, SERBP1, SF3B3, SNRPB, ST14, TIAM1, USP7, USPL1, YWHAE, ZFYVE9
Column: pnas.1910391116.sd02.xlsx-Sheet_1-Unnamed_3

Paper: PMC6911241
